Gene lists read by software from the paper's tables and supplementary files (Rummagene). Names were converted to human gene symbols, whatever the organism studied; row order is not kept.

Genes (25): CSNK2A1 PAK1 PRKCE DAPK3 PRKAA1 CAMK4 CHUK CAMK1 TGFBR2 PRKAA2 MAP3K8 IKBKB AKT2 PRKCD RPS6KA3 RPS6KB1 PAK2 PRKACA PRKD1 PIM1 IKBKE SGK1 CHEK1 CSNK2A2 CAMK2A
Column: genes-13-01900.nxml--Name_of_Kinase
Caption: for 25 kinases, including the IκB kinase (IKK) complex, as shown by MIMP server (**Table 2**)  The impact of Ser32Cys mutation on kinase–substrate interactions by the mutations impact on phosphorylation (MIMP) serverCHUKTGFBR2IKBKEPRKACAIKBKBPRKAA1CSNK2A1DAPK3PRKCECAMK1PRKD1RPS6KB1MAP3K8CAMK2ACHEK1CAMK4SGK1PRKAA2AKT2PAK2RPS6KA3PRKCDPIM1CSNK2A2PAK1

Paper: PMC9602067
